Paper: PMC9617710
Gene lists read by software from the paper's tables and supplementary files (Rummagene). Names were converted to human gene symbols, whatever the organism studied; row order is not kept.

Column: 8023779.f1.docx-1-id
Caption: Table S1 The clinical characteristic of four datasets. Table S2. A total of 44 DEGs in the combined dataset, of which 36 DEGs were upregulated and 8 DEGs were downregulated. Table S3. The GO enrichment analysis. Table S4. The KEGG enrichment analysis. Table S5. The GSEA enrichment analysis. Figure S1. The arthritis profile of AA rat. (a) The right foot swelling variation of rats. (b) The arthritis scores variation of rats. (Supplementary Materials)  Click here for additional data file
Genes (36): ADAMDEC1, ADH1B, ADIPOQ, AIM2, CRTAM, CXCL10, CXCL13, CXCL9, DLGAP5, FABP4, GZMH, GZMK, IGK, IGLL5, IL21R, ISG20, JCHAIN, LAMP3, LRRC15, MMP1, MMP13, MZB1, NKG7, PCK1, PLA2G2D, PLIN1, PNOC, RERGL, SDC1, SGCG, SLAMF7, SLAMF8, SPP1, TNFRSF17, TRAT1, TRHDE
